Paper: PMC10793617
Source: Rummagene, which extracts columns of genes from supplementary tables. Genes are given as human symbols even where the study used another organism, and not in the table's order.

Column: WO-27-52007.nxml-Table_3-Gene
Genes (6): APC, APC2, FGFR2, KDM6A, PIK3C2A, ZFHX3
